Gene lists read by software from the paper's tables and supplementary files (Rummagene). Names were converted to human gene symbols, whatever the organism studied; row order is not kept.

Genes (30): BMI1, DOT1L, EZH2, HDAC1, HDAC2, HDAC3, HDAC4, HDAC5, HDAC6, HDAC7, HDAC8, KAT2A, KAT2B, KAT6A, KAT6B, KAT7, KDM6A, KDM6B, KMT2A, KMT2C, MECOM, NSD1, NSD2, NSD3, SIRT1, SIRT2, SIRT3, SIRT4, SIRT7, SUZ12
Column: v1.xml-Table_2-Histone_deacetylases

Paper: PMC3590802
